Gene lists read by software from the paper's tables and supplementary files (Rummagene). Names were converted to human gene symbols, whatever the organism studied; row order is not kept.

Genes (15): ACVR2A ACVR2B AR BCL2 BMP4 FST INHA INHBA INHBB INHBC MKI67 MYC SMAD2 SMAD3 TP53
Column: cancers-15-00147.nxml--Antibody
Caption: described by Marino et al. [17]. The antibodies used for immunohistochemistry are listed in **Table 1**  Antibodies used for immunohistochemistryINHBAINHBBINHBCINHAACVR2AACVR2BSMAD2SMAD3FSTBMP4ARMKI67MYCTP53BCL2Negative mouseNormal goat

Paper: PMC9817897
